Paper: PMC12104171
Source: Rummagene, which extracts columns of genes from supplementary tables. Genes are given as human symbols even where the study used another organism, and not in the table's order.

Column: Table1.xlsx-omeprazole-Table_S1_Topological_parameters_of_the_PPI_network_for_omeprazole-osteoporosis_shared_targets
Genes (33): CYP3A4, HSD11B1, TRPV1, SIRT3, MMP1, UGT1A1, CSF1R, MAPK3, PRKCB, PPARG, FLT3, PIK3CA, CCNA1, PIK3R1, SIRT1, MAPK14, IGF1R, MMP9, MAPK1, PDGFRB, ROCK1, CDK9, P2RX7, ALPL, MMP13, PTGS1, CYP1A1, MAPK8, CCND1, ALDH2, HMOX1, EGFR, CYP1A2

Column: Table1.xlsx-lansoprazole-Table_S2_Topological_parameters_of_the_PPI_network_for_lansoprazole-osteoporosis_shared_targets
Genes (36): MAPK8, ABL1, ADORA3, MAPT, HSD11B1, DPP4, IGF1R, SHH, SELE, ESR1, PRKCB, ICAM1, MTOR, TGFBR1, BRAF, SRC, EGFR, CSF1R, CCNA1, MAPK14, NR1I2, CYP1A1, CYP3A4, ESR2, AR, RET, CNR2, CYP11B2, CRHR1, CYP17A1, CTSK, CYP1A2, CYP11B1, PIK3CA, NR3C2, HMOX1

Column: Table1.xlsx-pantoprazole-Table_S3_Topological_parameters_of_the_PPI_network_for_pantoprazole-osteoporosis_shared_targets
Genes (27): CYP1A2, CTSD, PDE4A, CTSK, LYN, APP, MMP1, MMP3, DPP4, NOTCH3, PDE4D, CXCR2, ABL1, PIK3C2A, CYP3A4, NFE2L2, REN, NTRK1, EGFR, HMOX1, PIK3CA, FGFR3, BRAF, MAPK1, MMP9, CYP17A1, NOTCH1

Column: Table1.xlsx-rabeprazole-Table_S4_Topological_parameters_of_the_PPI_network_for_rabeprazole-osteoporosis_shared_targets
Genes (25): MAPK1, FLT3, NTRK1, PRKCB, PRKCQ, TRPV1, AR, CA2, SRC, HSD11B1, EGFR, MAPK14, PDE4D, FGFR1, CYP17A1, CNR2, CYP3A4, DRD2, CNR1, CDK9, REN, CFTR, PIK3CA, MAPK8, ADORA3
